Paper: PMC7818567
Gene lists read by software from the paper's tables and supplementary files (Rummagene). Names were converted to human gene symbols, whatever the organism studied; row order is not kept.

Column: 13020_2021_Article_425.nxml--Antibody
Caption: Nissl staining solution was purchased from Servicebio (Wuhan, China; G**1**)  A list of antibodies and their epitopes on the molecule of protein used in this studyAβ1−42APPADAM10BACE1PS1IDEPSD95SYNIBA1GFAPJAK2p-JAK2-Tyr1007STAT3p-STST3-Tyr705β-actin
Genes (10): AIF1, APP, GFAP, DLG4, STAT3, IDE, PSEN1, JAK2, ADAM10, BACE1
